Paper: PMC9802308
Source: Rummagene, which extracts columns of genes from supplementary tables. Genes are given as human symbols even where the study used another organism, and not in the table's order.

Column: otaa094.nxml--Associated_Gene
Caption: Several genes were analyzed by other papers, none of which were appropriate for meta-analysis (**Table 3**)  Summary of Genes Other Than NOD2 With a Significant Impact on Postoperative Recurrence of CDIRF8LSP1/TNNI2PTGER4DAPFAM49BPELI3CHL1PARVBSTK24Homozygosity for the variant at CARD8 snp rs2043211Homozygosity for the variant at BACH2 snp rs1847472Presence of the variant at IRGM rs4958847Homozygosity for the variant at TNFSF15 snp rs6478108
Genes (25): ATG16L1, BACH2, CARD9, CCN2, CHL1, CYRIB, DAP, GC, IFNGR2, IL10RB, IL12B, IL15RA, IRF8, IRGM, JAK2, NOD2, ORMDL3, PARVB, PELI3, PTGER4, SMAD3, STK24, TIMP1, TNFSF15, XBP1
